Paper: PMC11740577
Gene lists read by software from the paper's tables and supplementary files (Rummagene). Names were converted to human gene symbols, whatever the organism studied; row order is not kept.

Column: 12935_2025_3647_MOESM1_ESM.docx-3-Gene
Genes (26): TET2, ASXL1, NRAS, IDH2, ATM, DIS3, RB1, PTEN, TNFRSF14, IRF8, KRAS, CDKN1B, BTG1, TRAF3, ARID1A, MAP2K1, PRDM1, TNFAIP3, DNMT3A, SF3B1, CREBBP, BIRC3, SGK1, BRAF, MGA, TP53
